Paper: PMC9247822
Gene lists read by software from the paper's tables and supplementary files (Rummagene). Names were converted to human gene symbols, whatever the organism studied; row order is not kept.

Column: main.nxml--Gene_symbol; mmc10.xlsx-OTAR_Annotation-Gene; mmc6.xlsx-Strongest_gene-metabolite-Gene_Symbol
Caption: and CODING tests identified 4, 33, and 17 gene-metabolite associations, respectively (gFDR ≤ 5%; **Table 1**)  Associations of metabolites with 27 genes that are enriched for inborn errors of metabolism and drug targetsABCC2ABCG5ACADSACY1ADSLALBCCBL1CERS4CHKBCICCOMTCR1LDPCR1ERICH6IVDKYNULACTBNAT8NPLPAHPTERRGS3SLC16A9SLC25A15SLC5A10TYMPUMPS
Genes (27): NAT8 RGS3 SLC16A9 ABCG5 CR1L KYAT1 SLC25A15 ERICH6 COMT CIC ABCC2 LACTB ADSL PTER PAH TYMP NPL IVD CHKB ALB SLC5A10 UMPS MUCL3 CERS4 KYNU ACADS ACY1

Column: mmc6.xlsx-Gene-based_results-Gene_name
Caption: Table S5. Table of all gene-metabolite associations including variants used in the test, type of test and strategy used, whether variants were drivers or not, recalculated Ps when including only driver variants, gene reported in previous mGWAS and OMIM annotationAlso includes overall association results for window-based and gene-based analysis
Genes (43): CERS4 KLHL22 GPT RGL4 HTR3A CBX6 HAO2 ACY1 ALB HAL ABCC2 UMPS ACADS CTH ALPL BIK SLC25A15 NPL ACAD8 ADSL PTER GNPTAB PAH MOV10L1 KYNU DMGDH SLC22A5 PITPNM2 PHYHD1 KCNJ4 IVD EIF3L ERICH6 HOXB9 CHKB NAT8 SUSD2 KYAT1 COMT GGA1 SLC16A9 LACTB SLC5A10

Column: mmc7.xlsx-WGS_replications_of_discovery-Genes
Caption: Table S6. WGS replications of discovery signals
Genes (28): KYAT1 ABHD14A-ACY1 IVD ADSL ACADS ACY1 NPL COMT CHKB SLC25A15 ABCG5 PTER MUCL3 ERICH6 KYNU SLC5A10 RGS3 ALB UMPS CERS4 PAH CR1L CIC LACTB SLC16A9 TYMP ABCC2 NAT8

Column: mmc11.xlsx-Details_of_all_associations_dis-Unnamed_3
Caption: Table S10. Details of all associations discovered based on strategies and test categories
Genes (29): KYAT1 TYMP SLC25A15 SLC5A10 SLC16A9 PTER NAT8 ACADS CIC UMPS CHKB ADSL ABCC2 PAH CERS4 MUCL3 LACTB CR1L MB IVD ALB ERICH6 ABCG5 RGS3 NPL COMT UBN1 KYNU ACY1

Column: mmc9.xlsx-Conditional_analysis_of_RVT-Unnamed_0
Caption: Table S8. Conditional analysis of RV discoveries with sentinel variants from imputed data
Genes (19): ACADS NPL IVD ABCC2 KYNU SLC16A9 PAH TYMP LACTB UMPS SLC5A10 CERS4 NAT8 ACY1 COMT ADSL KYAT1 PTER CHKB
